Paper: PMC6135805 (part 4 of 4)
Source: Rummagene, which extracts columns of genes from supplementary tables. Genes are given as human symbols even where the study used another organism, and not in the table's order.

Column: 41467_2018_5853_MOESM4_ESM.xlsx-4_426_potential_PPI-Unnamed_75
Caption: were aligned, normalized, and analyzed with standard statistical methods. We found a total of **2**  Supplementary Data 1
Genes (44): RPLP1, RPLP2, RPN1, RPN2, RPP14, RPP25L, RPRD1A, RPRD2, RPS10, RPS11, RPS12, RPS13, RPS14, RPS15, RPS15A, RPS16, RPS17, RPS18, RPS19, RPS2, RPS20, RPS23, RPS24, RPS25, RPS26, RPS27, RPS27A, RPS28, RPS3, RPS3A, RPS4X, RPS5, RPS6, RPS6KA1, RPS6KA3, RPS6KA5, RPS6KA6, RPS6KB1, RPS6KB2, RPS7, RPS8, RPS9, RPSA, RPUSD3

Column: 41467_2018_5853_MOESM4_ESM.xlsx-4_426_potential_PPI-Unnamed_76
Caption: were aligned, normalized, and analyzed with standard statistical methods. We found a total of **2**  Supplementary Data 1
Genes (45): RRAD, RRM1, RRP1B, RRP9, RSL1D1, RSPRY1, RSU1, RTBDN, RTEL1, RTN1, RTN4, RUFY1, RUSC1, RUVBL1, RUVBL2, RXRG, RYK, S100A10, S100A11, S100A13, S100A6, S100A8, S100A9, S1PR1, SACS, SAE1, SAFB, SAFB2, SAMD1, SAMD3, SAMD4A, SAMD4B, SAMHD1, SAMM50, SAMSN1, SAP18, SAP25, SAP30BP, SAR1A, SARNP, SART1, SAV1, SBF1, SCAF8, SCAI

Column: 41467_2018_5853_MOESM4_ESM.xlsx-4_426_potential_PPI-Unnamed_77
Caption: were aligned, normalized, and analyzed with standard statistical methods. We found a total of **2**  Supplementary Data 1
Genes (44): COA7, ENTR1, SCAMP2, SCARA3, SCARB1, SCARB2, SCFD1, SCGB1A1, SCGB1D1, SCGB1D2, SCGB1D4, SCGB2A2, SCN10A, SCN2B, SCPEP1, SCRIB, SCYL3, SDC1, SDC2, SDC3, SDF2, SDF4, SDHA, SDHAF2, SDHB, SDR39U1, SEC16A, SEC16B, SEC22B, SEC23B, SEC23IP, SEC24C, SEC31A, SEC61A1, SEC61A2, SEC61B, SEC63, SEL1L, SELE, SELENOS, SELENOT, SEMA3F, SENP3, SEPTIN10

Column: 41467_2018_5853_MOESM4_ESM.xlsx-4_426_potential_PPI-Unnamed_78
Caption: were aligned, normalized, and analyzed with standard statistical methods. We found a total of **2**  Supplementary Data 1
Genes (45): SEPTIN6, SEPTIN7, SEPTIN8, SEPTIN9, SERBP1, SERF2, SERP1, SERPINA1, SERPINA4, SERPINA5, SERPINA6, SERPINA7, SERPINB11, SERPINB12, SERPINB13, SERPINB3, SERPINB5, SERPINB6, SERPINB8, SERPINB9, SERPINC1, SERPIND1, SERPINE1, SERPINE2, SERPINF1, SERPINF2, SERPING1, SERPINH1, SERPINI1, SERTAD3, SERTAD4, SET, SETDB1, SETMAR, SETX, SF1, SF3A1, SF3A2, SF3A3, SF3B1, SF3B3, SF3B6, SFN, SFPQ, SFRP4

Column: 41467_2018_5853_MOESM4_ESM.xlsx-4_426_potential_PPI-Unnamed_79
Caption: were aligned, normalized, and analyzed with standard statistical methods. We found a total of **2**  Supplementary Data 1
Genes (44): PMEL, POMK, SCAF4, SFTPC, SFXN5, SGCA, SGCG, SGK1, SGO1, SGO2, SGSM2, SGTA, SGTB, SH3BP4, SH3BP5L, SH3GL1, SH3GL2, SH3GL3, SH3GLB1, SH3KBP1, SH3RF2, SH3YL1, SHBG, SHC1, SHMT2, SIAH1, SIGLEC10, SIGLEC12, SIGLEC9, SIK1, SIK2, SIK3, SIL1, SIN3B, SIPA1, SIPA1L3, SIRPA, SIRPG, SIRT1, SIRT2, SIRT3, SIRT4, SIRT6, SIRT7

Column: 41467_2018_5853_MOESM4_ESM.xlsx-4_426_potential_PPI-Unnamed_80
Caption: were aligned, normalized, and analyzed with standard statistical methods. We found a total of **2**  Supplementary Data 1
Genes (45): KNSTRN, SKI, SKIL, SLAIN2, SLC10A7, SLC12A3, SLC13A3, SLC15A1, SLC16A2, SLC16A5, SLC18A1, SLC22A9, SLC25A1, SLC25A11, SLC25A3, SLC25A33, SLC25A39, SLC25A41, SLC25A43, SLC25A5, SLC25A6, SLC27A2, SLC27A3, SLC27A6, SLC2A1, SLC2A14, SLC2A2, SLC2A4, SLC30A4, SLC30A6, SLC33A1, SLC37A1, SLC37A3, SLC37A4, SLC38A6, SLC39A12, SLC39A4, SLC39A6, SLC39A9, SLC3A2, SLC40A1, SLC4A1, SLC5A3, SLC6A2, SLC6A3

Column: 41467_2018_5853_MOESM4_ESM.xlsx-4_426_potential_PPI-Unnamed_81
Caption: were aligned, normalized, and analyzed with standard statistical methods. We found a total of **2**  Supplementary Data 1
Genes (43): NHERF1, NHERF2, PPP4R3A, SLC7A1, SLC7A11, SLC8A2, SLC9A1, SLK, SMAD2, SMAD3, SMAD4, SMAD7, SMAD9, SMAP2, SMARCA4, SMARCB1, SMARCC2, SMARCE1, SMC1A, SMC3, SMC5, SMCHD1, SMG1, SMPD3, SMPDL3A, SMS, SMTNL2, SMURF1, SNAP23, SNAP91, SNAPC3, SNAPIN, SNCA, SND1, SNRNP200, SNRNP25, SNRNP27, SNRNP40, SNRNP70, SNRPA, SNRPB, SNRPD1, SNRPD2

Column: 41467_2018_5853_MOESM4_ESM.xlsx-4_426_potential_PPI-Unnamed_82
Caption: were aligned, normalized, and analyzed with standard statistical methods. We found a total of **2**  Supplementary Data 1
Genes (45): AFG2B, EPPIN, MTCL1, SNRPD3, SNRPE, SNRPF, SNRPG, SNRPN, SNW1, SNX12, SNX15, SNX18, SNX20, SNX24, SNX27, SNX3, SNX33, SOD1, SOD2, SON, SORBS1, SORBS2, SORBS3, SORD, SORT1, SOS1, SOX2, SOX4, SP1, SP100, SPACA3, SPACA4, SPARC, SPART, SPATA13, SPEF2, SPHK1, SPINK7, SPINT1, SPINT2, SPIRE2, SPP1, SPR, SPRYD3, SPTAN1

Column: 41467_2018_5853_MOESM4_ESM.xlsx-4_426_potential_PPI-Unnamed_83
Caption: were aligned, normalized, and analyzed with standard statistical methods. We found a total of **2**  Supplementary Data 1
Genes (45): ITPRID2, SPTB, SPTBN1, SPTBN2, SQSTM1, SRC, SRCIN1, SREBF2, SREK1, SRF, SRGAP1, SRGAP2, SRGN, SRI, SRM, SRP14, SRP54, SRP72, SRPK1, SRPK2, SRRM2, SRRT, SRSF1, SRSF2, SRSF3, SRSF4, SRSF6, SRSF7, SRSF8, SRSF9, SRXN1, SS18, SSB, SSBP1, SSH1, SSH2, SSH3, SSR1, SSRP1, SSU72, SSX2IP, ST13, ST3GAL2, ST8SIA1, ZNRD2

Column: 41467_2018_5853_MOESM4_ESM.xlsx-4_426_potential_PPI-Unnamed_84
Caption: were aligned, normalized, and analyzed with standard statistical methods. We found a total of **2**  Supplementary Data 1
Genes (45): ST8SIA2, ST8SIA3, ST8SIA4, STAC, STAMBP, STAMBPL1, STARD13, STAT1, STAT3, STAT5A, STAT6, STAU1, STIP1, STK10, STK11, STK24, STK25, STK3, STK38, STK39, STK4, STMN1, STOM, STOML2, STON2, STRAP, STRBP, STRN4, STS, STUB1, STX1A, STX2, STX3, STX4, STX6, STXBP1, STXBP3, STYXL1, SUB1, SUCLG1, SUCLG2, SUFU, SUGP2, SUGT1, SUMO1

Column: 41467_2018_5853_MOESM4_ESM.xlsx-4_426_potential_PPI-Unnamed_85
Caption: were aligned, normalized, and analyzed with standard statistical methods. We found a total of **2**  Supplementary Data 1
Genes (45): SUMO2, SUMO3, SUMO4, SUN2, SUPT16H, SUPT5H, SUPT6H, SUPV3L1, SURF4, SUZ12, SVIL, SWSAP1, SYK, SYMPK, SYN1, SYN2, SYNC, SYNCRIP, SYNJ2BP, SYNPO, SYNPO2, SYPL2, SYT1, SYT12, SYT9, SYTL2, SYVN1, TAC1, TACC3, TACO1, TADA2A, TADA3, TAF11, TAF15, TAF6L, TAF9, TAGLN, TAGLN2, TAGLN3, TALDO1, TANC1, TANK, TAOK2, TARDBP, TARS1

Column: 41467_2018_5853_MOESM4_ESM.xlsx-4_426_potential_PPI-Unnamed_86
Caption: were aligned, normalized, and analyzed with standard statistical methods. We found a total of **2**  Supplementary Data 1
Genes (43): CRIPTO, ELOA, SPMIP8, TAT, TBC1D16, TBC1D23, TBC1D4, TBC1D8, TBCB, TBCD, TBCE, TBK1, TBXA2R, TCAP, TCEA1, TCERG1, TCF3, TCF4, TCF7L2, TCHP, TCP1, TCP11L1, TCP11L2, TCTN1, TCTN2, TCTN3, TDO2, TEAD1, TEAD4, TEC, TECR, TEFM, TEKT1, TERF1, TERF2, TERT, TES, TESK1, TESK2, TEX15, TF, TFAM, TNS2

Column: 41467_2018_5853_MOESM4_ESM.xlsx-4_426_potential_PPI-Unnamed_87
Caption: were aligned, normalized, and analyzed with standard statistical methods. We found a total of **2**  Supplementary Data 1
Genes (45): ALYREF, NELFCD, TFAP2A, TFAP2C, TFB1M, TFCP2, TFEB, TFEC, TFG, TFPI, TFPI2, TFRC, TG, TGFB1, TGFB1I1, TGFBI, TGFBR1, TGFBR2, TGIF1, TGIF2LY, TGM2, TGOLN2, TH, THAP4, THBD, THBS1, THBS2, THBS3, THBS4, THEMIS, THOC1, THOC2, THOC3, THOC5, THOC7, THOP1, THRA, THRAP3, THRB, THSD4, THTPA, THUMPD1, THY1, TIA1, TIAL1

Column: 41467_2018_5853_MOESM4_ESM.xlsx-4_426_potential_PPI-Unnamed_88
Caption: were aligned, normalized, and analyzed with standard statistical methods. We found a total of **2**  Supplementary Data 1
Genes (42): CDC50A, SLC68A1, SLC9D1, TIAM1, TIGD6, TIMM13, TIMM44, TIMM50, TINAG, TINAGL1, TINF2, TJP1, TJP2, TK1, TKT, TKTL2, TLE3, TLK2, TLN1, TLR1, TLR4, TLR9, TM2D3, TM4SF1, TMCC2, TMEM11, TMEM128, TMEM132A, TMEM160, TMEM168, TMEM185A, TMEM205, TMEM237, TMEM25, TMEM41B, TMEM43, TMEM62, TMEM67, TMEM70, TMEM89, TMOD1, TMOD2

Column: 41467_2018_5853_MOESM4_ESM.xlsx-4_426_potential_PPI-Unnamed_89
Caption: were aligned, normalized, and analyzed with standard statistical methods. We found a total of **2**  Supplementary Data 1
Genes (44): TMOD3, TMPO, TMPRSS6, TMSB4X, TMTC4, TNC, TNF, TNFAIP3, TNFAIP6, TNFRSF10C, TNFRSF11B, TNFRSF14, TNFRSF1A, TNFRSF1B, TNFSF8, TNIK, TNIP1, TNK1, TNNI2, TNNT1, TNPO1, TNPO2, TNS1, TNS3, TOB1, TOLLIP, TOM1L1, TOMM20, TOMM34, TOMM40, TOMM40L, TONSL, TOP1, TOP2A, TOPBP1, TOPORS, TOR3A, TOX4, TP53, TP53BP1, TP53BP2, TP53RK, TP63, TPD52

Column: 41467_2018_5853_MOESM4_ESM.xlsx-4_426_potential_PPI-Unnamed_90
Caption: were aligned, normalized, and analyzed with standard statistical methods. We found a total of **2**  Supplementary Data 1
Genes (44): IFT54, TPD52L1, TPH1, TPI1, TPM1, TPM2, TPM3, TPM4, TPP1, TPPP, TPR, TPST1, TPT1, TRA, TRA2B, TRADD, TRAF1, TRAF2, TRAF3, TRAF6, TRAFD1, TRAP1, TRAPPC2, TRAPPC2L, TRAPPC5, TRIB2, TRIB3, TRIM15, TRIM16, TRIM21, TRIM28, TRIM29, TRIM3, TRIM32, TRIM38, TRIM43, TRIM63, TRIM68, TRIM69, TRIOBP, TRIP13, TRIP6, TRMT2B, TYW2

Column: 41467_2018_5853_MOESM4_ESM.xlsx-4_426_potential_PPI-Unnamed_91
Caption: were aligned, normalized, and analyzed with standard statistical methods. We found a total of **2**  Supplementary Data 1
Genes (43): SKIC3, TRMU, TRNT1, TRPM7, TRPS1, TRUB2, TSC1, TSC2, TSC22D1, TSFM, TSG101, TSGA10, TSHB, TSHR, TSPYL6, TSR1, TSSK1B, TSSK6, TTBK1, TTC1, TTC21B, TTC39B, TTC5, TTC9C, TTF2, TTK, TTLL12, TTN, TTR, TUBA1A, TUBA1B, TUBA1C, TUBA4A, TUBA4B, TUBB, TUBB1, TUBB2A, TUBB2B, TUBB3, TUBB4A, TUBB4B, TUBB6, TUBG1

Column: 41467_2018_5853_MOESM4_ESM.xlsx-4_426_potential_PPI-Unnamed_92
Caption: were aligned, normalized, and analyzed with standard statistical methods. We found a total of **2**  Supplementary Data 1
Genes (45): TUBGCP2, TUBGCP3, TUBGCP4, TUFM, TUT1, TWF2, TXLNB, TXN, TXN2, TXNDC11, TXNDC12, TXNDC16, TXNDC17, TXNDC2, TXNDC5, TXNDC9, TXNL1, TXNRD1, TYMP, TYMS, TYRO3, TYSND1, TYW3, U2AF1, U2AF2, UBA1, UBA2, UBA3, UBA52, UBAP1, UBAP2L, UBASH3B, UBB, UBD, UBE2C, UBE2E2, UBE2H, UBE2I, UBE2K, UBE2L3, UBE2M, UBE2N, UBE2O, UBE2Q2, UBE3A

Column: 41467_2018_5853_MOESM4_ESM.xlsx-4_426_potential_PPI-Unnamed_93
Caption: were aligned, normalized, and analyzed with standard statistical methods. We found a total of **2**  Supplementary Data 1
Genes (45): BLTP3B, UBFD1, UBL4A, UBL7, UBQLN1, UBQLN2, UBQLN4, UBR1, UBR2, UBR4, UBTF, UBXN1, UBXN11, UCHL1, UCHL3, UCHL5, UCP2, UCP3, UFC1, UFD1, UFM1, UGGT2, UGT2A3, UHRF1, UMPS, UNC13A, UNK, UPF1, UPF2, UPF3A, UPF3B, UPK3B, UPP1, UPP2, UQCRB, UQCRFS1, UQCRH, URGCP, URM1, UROD, USE1, USH1G, USO1, USP1, USP14

Column: 41467_2018_5853_MOESM4_ESM.xlsx-4_426_potential_PPI-Unnamed_94
Caption: were aligned, normalized, and analyzed with standard statistical methods. We found a total of **2**  Supplementary Data 1
Genes (45): USP15, USP16, USP19, USP25, USP3, USP39, USP4, USP42, USP46, USP5, USP50, USP6NL, USP8, UTP14A, UTRN, VAMP2, VAMP8, VANGL1, VANGL2, VAPA, VAPB, VARS1, VASH1, VASP, VAT1L, VAV1, VAV2, VCAM1, VCAN, VCL, VCP, VDAC1, VDAC2, VDAC3, VDR, VEGFA, VHL, VILL, VIM, VIT, VKORC1, VPS26A, VPS26B, VPS28, VPS33A

Column: 41467_2018_5853_MOESM4_ESM.xlsx-4_426_potential_PPI-Unnamed_95
Caption: were aligned, normalized, and analyzed with standard statistical methods. We found a total of **2**  Supplementary Data 1
Genes (45): CFAP52, NSD2, NTAQ1, POC1A, SKIC8, VPS35, VPS45, VRK1, VSIG1, VSIG4, VSNL1, VSX1, VTN, VWA1, VWA2, VWCE, VWF, WAC, WARS1, WASF1, WASF2, WASF3, WASL, WBP11, WDR1, WDR33, WDR37, WDR4, WDR45B, WDR62, WDR77, WDR81, WDR82, WDTC1, WEE1, WFDC9, WNK1, WNK2, WNK4, WNT10B, WNT2, WNT3A, WNT4, WNT5A, WNT7A

Column: 41467_2018_5853_MOESM4_ESM.xlsx-4_426_potential_PPI-Unnamed_96
Caption: were aligned, normalized, and analyzed with standard statistical methods. We found a total of **2**  Supplementary Data 1
Genes (45): WNT9B, WTAP, WWC1, WWC2, WWOX, WWP1, WWP2, WWTR1, XAB2, XBP1, XCL1, XIAP, XPNPEP1, XPNPEP3, XPO1, XPO4, XPO5, XPO6, XPO7, XRCC3, XRCC4, XRCC5, XRCC6, XRN1, XRN2, YAE1, YAF2, YAP1, YARS1, YARS2, YBEY, YBX1, YEATS4, YES1, YIPF2, YIPF3, YKT6, YLPM1, YTHDC1, YTHDF2, YWHAB, YWHAE, YWHAG, YWHAH, YWHAQ

Column: 41467_2018_5853_MOESM4_ESM.xlsx-4_426_potential_PPI-Unnamed_97
Caption: were aligned, normalized, and analyzed with standard statistical methods. We found a total of **2**  Supplementary Data 1
Genes (45): MAP3K20, RBSN, YWHAZ, YY1, ZAP70, ZBTB1, ZBTB16, ZBTB25, ZBTB43, ZBTB44, ZC3H12A, ZC3H13, ZC3HAV1, ZC3HAV1L, ZC3HC1, ZCCHC3, ZDHHC11, ZER1, ZFAND3, ZFP36L1, ZFP41, ZFR, ZFYVE19, ZFYVE27, ZG16B, ZHX1, ZHX2, ZIC1, ZKSCAN4, ZMYM1, ZMYM2, ZNF16, ZNF250, ZNF326, ZNF384, ZNF397, ZNF408, ZNF488, ZNF517, ZNF558, ZNF579, ZNF618, ZNF638, ZNF695, ZSCAN32

Column: 41467_2018_5853_MOESM4_ESM.xlsx-4_426_potential_PPI-Unnamed_98
Caption: were aligned, normalized, and analyzed with standard statistical methods. We found a total of **2**  Supplementary Data 1
Genes (15): POLR1H, ZNF703, ZNF746, ZNF8, ZNF804A, ZNF839, ZNFX1, ZNHIT6, ZPBP2, ZSCAN20, ZSWIM7, ZW10, ZWINT, ZYG11B, ZYX

Column: 41467_2018_5853_MOESM6_ESM.xlsx-Sheet1-Unnamed_1
Caption: We also noticed that 12 of the 91 proteins that had more than **4**  Supplementary Data 3
Genes (1355): AANAT, AARS1, ABCF1, ABL1, ABLIM1, ACACA, ACLY, ACOT13, ACP1, ACSL4, ACTA1, ACTA2, ACTB, ACTBL2, ACTG1, ACTN2, ACTN3, ACTN4, ACTR2, ACTR3, ADAM22, ADAM23, ADAMTS4, ADORA3, ADRA2A, ADRA2B, ADRA2C, ADSS1, AFDN, AHCY, AHNAK, AIMP2, AJUBA, AK5, AKAP13, AKR1C1, AKR7A2, AKT1, AKT1S1, ALB, ALDH1B1, ALDOA, ALYREF, AMBP, ANKRD18A, ANKRD55, ANP32B, ANXA1, ANXA2, AP2A1, AP2A2, AP2B1, AP2M1, AP3B1, APC, APCS, APOA1, APOBEC3C, APOBEC3D, APOLD1, APP, APRT, ARAF, ARF6, ARHGAP21, ARHGEF1, ARHGEF16, ARHGEF2, ARL2, ARL6IP1, ARPC3, ARPC4, ARRB1, ASS1, ATAD3A, ATF2, ATG9A, ATL2, ATL3, ATP5F1A, ATP5F1B, ATP5F1C, ATP6V1B2, ATXN1, ATXN10, ATXN7, B4GALT7, BAD, BAG2, BAG3, BAG6, BAIAP2, BANK1, BARD1, BCAP31, BCAR1, BCR, BDP1, BLTP3B, BMP2K, BRAF, BRCA1, BRD1, BRD4, BROX, BSPRY, BTRC, BUB3, BZW2, C1QA, C1QB, C1QBP, C1QC, C1S, C3, C4A, C4BPA, C6, C9, CACNA1S, CACYBP, CAD, CALR, CAND1, CAP1, CAPN1, CAPNS1, CAPZA1, CAPZB, CASP14, CBL, CBLL1, CBX3, CBX4, CBY1, CCAR2, CCN1, CCN2, CCT2, CCT3, CCT4, CCT5, CCT6A, CCT7, CCT8, CD44, CD79A, CDC25A, CDC25B, CDC25C, CDC5L, CDC73, CDCA7, CDH1, CDK1, CDK11B, CDK16, CDK17, CDK18, CDK2, CDKN1B, CDKN2A, CELF2, CENATAC, CEP126, CEP170, CEP250, CER1, CFB, CFD, CFL1, CGN, CGNL1, CHAF1A, CHEK1, CHTOP, CIC, CIMIP4, CIRBP, CKAP5, CLIC1, CLIC2, CLIC4, CLIC5, CLK3, CLNS1A, CLTA, CLTB, CLTC, CMPK1, CNN2, CNOT1, COL13A1, COL1A1, COL1A2, COL2A1, COL4A1, COL4A2, COL4A3, COL4A4, COL4A5, COL4A6, COL5A1, COL6A2, COL7A1, COL8A2, COLQ, COMP, COMT, COP1, COPB1, COPE, COPG1, COPS4, COPS5, COPS7B, CORO1B, CORO1C, CPAP, CPB2, CPNE1, CPS1, CPSF6, CPSF7, CRP, CRTC2, CRY1, CSE1L, CSF2RB, CSNK1A1, CSNK1D, CSNK1E, CSNK2A1, CSNK2B, CTH, CTNNB1, CTPS1, CTR9, CTSD, CUL1, CUL2, CUL3, CUL7, CWC27, CXCL12, CYFIP1, CYFIP2, DAB2, DACT1, DARS1, DAZAP1, DBN1, DCAF7, DCD, DCN, DCP1A, DDAH2, DDIT4, DDOST, DDX1, DDX17, DDX18, DDX21, DDX39B, DDX3X, DDX47, DDX5, DDX6, DECR1, DEK, DENND4A, DES, DFFA, DHX15, DHX30, DHX9, DIAPH1, DIMT1, DISC1, DKC1, DLD, DMTN, DNAJB1, DNAJB4, DNM2, DNMT1, DOCK7, DRG1, DSP, DTL, DUSP10, DYNC1H1, ECHS1, ECPAS, ECT2, EDC3, EEF1A1, EEF1B2, EEF1D, EEF1G, EEF2, EEF2K, EFNB3, EFTUD2, EGF, EGFR, EIF2S1, EIF2S3, EIF3A, EIF3B, EIF3C, EIF3D, EIF3E, EIF3F, EIF3G, EIF3H, EIF3I, EIF3K, EIF3L, EIF4A1, EIF4A3, EIF4B, EIF4E2, EIF4G1, EIF4G2, EIF4H, EIF5, EIF5B, ELAVL1, ELOA, EMG1, ENO1, ENTREP1, EP300, EPB41, EPB41L1, EPB41L2, EPB41L3, EPHA1, EPN1, EPRS1, EPS15, ERLIN2, ERP44, ERRFI1, ESD, ESR1, ESYT1, ESYT2, EWSR1, EXO1, EZR, F13A1, F2, FAM13B, FAM163A, FAM20C, FAM53C, FAN1, FARSB, FASLG, FASN, FAU, FBL, FBLN1, FBLN2, FBN1, FBN2, FBN3, FBXO6, FBXW11, FDFT1, FEN1, FERMT2, FERMT3, FGA, FGB, FGFR2, FGG, FHOD1, FKBP4, FKBP9, FLNA, FLNB, FLNC, FLOT1, FLOT2, FLT4, FN1, FOXO1, FOXO3, FOXO4, FSCN1, FST, FSTL3, FUBP1, FUBP3, FUS, FYN, G3BP1, G3BP2, G6PD, GAB2, GABARAP, GABARAPL1, GABARAPL2, GABBR1, GALE, GALNT6, GAPDH, GAPVD1, GAR1, GART, GCH1, GCN1, GDI1, GDI2, GIGYF2, GINS4, GJA1, GLI2, GLRX3, GLUD1, GMPS, GNAI3, GP1BA, GP1BB, GP5, GRB2, GRK5, GSK3B, GSN, GSTK1, GSTO1, GSTP1, GTPBP4, GZMB, H1-0, H1-2, H1-3, H1-5, H1-6, H2AC1, H2AC7, H2AX, H2AZ2, H2BC11, H2BC12, H2BC12L, H2BC18, H2BC3, H2BC5, HADHA, HAT1, HBZ, HDAC1, HDAC4, HDAC5, HDAC6, HDAC7, HDAC9, HGF, HIF1A, HIP1R, HIVEP2, HMGA1, HMGB1, HMGB2, HMGCS2, HMGN1, HNF1A, HNRNPA0, HNRNPA1, HNRNPA2B1, HNRNPA3, HNRNPAB, HNRNPC, HNRNPD, HNRNPDL, HNRNPF, HNRNPH1, HNRNPH2, HNRNPH3, HNRNPK, HNRNPL, HNRNPM, HNRNPR, HNRNPU, HRG, HRNR, HS6ST2, HSD17B10, HSP90AA1, HSP90AB1, HSP90B1, HSPA1L, HSPA4, HSPA5, HSPA8, HSPA9, HSPB1, HSPD1, HSPE1, HSPG2, HSPH1, HUS1, HUWE1, IARS1, IDI1, IGF1R, IGF2BP1, IGF2BP2, IGF2BP3, IGF2R, IGFBP3, IGFBP5, IGLL5, IKBKG, IL9R, ILF2, ILF3, ILK, IMPDH2, ING1, INPP5A, IPO4, IPO5, IPO7, IQGAP1, IRAG2, IRS1, IRS2, IRS4, ISOC1, ITGA11, ITGA3, ITGA4, ITGA5, ITGA7, ITGA8, ITGA9, ITGAL, ITGAV, ITGB1, ITGB2, ITGB3, ITGB4, ITGB5, ITGB6, ITGB7, ITGB8, ITIH1, ITIH2, ITIH4, ITPRID2, JUN, KANK1, KANK2, KARS1, KAT8, KCNK15, KCNK3, KCNK9, KHSRP, KIAA0232, KIAA0930, KIDINS220, KIF11, KIF1C, KIF23, KIF2C, KIF5B, KLC1, KLC2, KLC3, KLC4, KLF11, KLHL7, KLK3, KPNA1, KPNA2, KPNB1, KRT1, KRT10, KRT16, KRT17, KRT18, KRT19, KRT2, KRT31, KRT5, KRT8, KRT81, KRT9, KSR1, KSR2, LACRT, LANCL1, LARP1, LARS1, LASP1, LCA5, LCP1, LCP2, LDB1, LDHA, LDHB, LGALS1, LGALS3, LGALS3BP, LGALS8, LGALS9, LIMA1, LIMK1, LMNA, LMNB1, LMO7, LOX, LOXL3, LPA, LRBA, LRFN4, LRG1, LRPPRC, LRRC59, LRRK2, LSM12, LTBP1, LUC7L2, LY6G5B, LYPLA1, LYST, MACF1, MACROH2A1, MADD, MAG, MAGEB2, MAP1B, MAP2K1, MAP2K5, MAP3K2, MAP3K20, MAP3K3, MAP3K4, MAP3K5, MAP4, MAPK13, MAPK7, MAPK8, MAPKAPK2, MAPRE1, MAPT, MARK1, MARK2, MARK3, MARK4, MAST1, MATN2, MATR3, MBNL1, MCM2, MCM3, MCM5, MCM6, MCM7, MDC1, MDH2, MDM2, MDM4, MDN1, MEF2C, MEP1A, MEP1B, MEPCE, MEPE, MET, MEX3B, MGMT, MIA, MIF, MINK1, MITF, MLF1, MMP1, MMP14, MMP2, MMP7, MMP9, MOV10, MPHOSPH9, MPP1, MPRIP, MRPL13, MRPS23, MRPS27, MRPS28, MRPS34, MRPS6, MRTO4, MSL2, MSN, MST1R, MT-CO2, MTMR4, MTNR1A, MTOR, MVP, MYC, MYCBP2, MYH10, MYH11, MYH13, MYH2, MYH3, MYH7, MYH9, MYL1, MYL12A, MYL12B, MYL3, MYL4, MYL6, MYLK2, MYOC, MYOF, NAA15, NACA, NADK, NAPA, NAPG, NAPSA, NARS1, NAT10, NBEAL2, NCAPD3, NCBP1, NCKAP1, NCOR1, NDE1, NDUFA2, NDUFA5, NDUFA9, NDUFS3, NDUFV2, NECAP2, NEDD4L, NEDD8, NFATC1, NFATC2, NFATC4, NHERF1, NHP2, NKD2, NOLC1, NONO, NOP58, NOS2, NOXA1, NPM1, NQO1, NR0B2, NR4A1, NSL1, NT5E, NTPCR, NTRK1, NUCLEOLIN, NUDT21, NUFIP1, NUMA1, NUP155, NUP205, NUP210, NXF1, OBSL1, OLA1, OPTN, OTUB1, OXSR1, P4HB, PA2G4, PABPC1, PABPC4, PABPN1, PACS2, PAFAH1B2, PAICS, PAK1, PAK2, PAK4, PAK5, PAK6, PANK1, PANK2, PARD3, PARD6A, PARD6B, PARD6G, PARP1, PCBP1, PCBP2, PCGF5, PCLAF, PCM1, PCMT1, PCNA, PCNT, PDAP1, PDC, PDCD10, PDCD5, PDCD6, PDE1A, PDE3A, PDHB, PDIA6, PDLIM5, PDXK, PELI2, PELP1, PFAS, PFKFB2, PFKL, PFKP, PFN1, PGAM1, PGAM5, PGK1, PGLYRP1, PHB1, PHB2, PHF3, PHGDH, PHKG2, PHLDB2, PI4KA, PIAS1, PICALM, PIK3C2B, PIK3R1, PITPNC1, PKD1, PKM, PKP2, PLAT, PLAU, PLEC, PLEKHG5, PLG, PNKP, PNMA1, PNMA2, PNN, POLR1C, POLR2C, PPA1, PPFIBP1, PPIA, PPIB, PPID, PPIH, PPIL1, PPM1H, PPP1CA, PPP1CC, PPP1R12A, PPP1R14A, PPP1R3D, PPP2CA, PPP2R1A, PRCC, PRDX1, PRDX2, PRDX3, PRDX6, PRELP, PRICKLE3, PRIM2, PRKAA1, PRKACA, PRKCA, PRKCB, PRKCD, PRKCE, PRKCI, PRKCZ, PRKD1, PRKDC, PRLR, PRMT1, PRMT5, PRPF18, PRPF19, PRPF4, PRPF40A, PRPF8, PRPS2, PRR14L, PRSS2, PSMA2, PSMA5, PSMA6, PSMA7, PSMB1, PSMB2, PSMB3, PSMB5, PSMC6, PSMD1, PSMD11, PSMD13, PSMD2, PSMD5, PSME3, PSMG1, PSMG2, PTBP1, PTGES3, PTK2, PTPDC1, PTPN1, PTPN13, PTPN14, PTPN3, PTPN4, PTPRA, PTPRCAP, PTPRO, PUF60, PXN, QKI, RAB10, RAB11A, RAB11B, RAB11FIP1, RAB11FIP2, RAB35, RAB5C, RAB7A, RAC1, RACK1, RAD52, RAE1, RAF1, RAI14, RALGPS2, RALY, RAN, RANBP1, RAP1A, RAP1B, RAP1GAP, RAP1GAP2, RAP2B, RAPGEF2, RARA, RASAL3, RASSF2, RAVER1, RBBP4, RBL1, RBM12, RBM14, RBM25, RBM26, RBM27, RBM3, RBM39, RBM4, RBMX, RCC2, REEP1, REEP6, REG3A, REM1, REPS2, RFC4, RGS3, RICTOR, RIN1, RIPK4, RIPOR2, RMDN3, RND3, RNH1, RNPS1, RPA1, RPA2, RPL10, RPL10A, RPL11, RPL12, RPL13, RPL13A, RPL14, RPL15, RPL17, RPL18, RPL19, RPL21, RPL22, RPL23, RPL23A, RPL24, RPL26, RPL27A, RPL28, RPL29, RPL3, RPL30, RPL31, RPL34, RPL35, RPL36, RPL38, RPL4, RPL5, RPL6, RPL7, RPL7A, RPL8, RPL9, RPLP0, RPLP2, RPN1, RPRD1A, RPS10, RPS11, RPS12, RPS13, RPS14, RPS15, RPS15A, RPS16, RPS17, RPS18, RPS19, RPS2, RPS20, RPS23, RPS24, RPS25, RPS26, RPS27, RPS27A, RPS28, RPS3, RPS3A, RPS4X, RPS5, RPS6, RPS6KA5, RPS7, RPS8, RPS9, RPSA, RRAD, RSL1D1, RSU1, RTCB, RTRAF, RUVBL1, RUVBL2, S100A6, SAMD4A, SAMD4B, SAMSN1, SAP18, SAR1A, SARNP, SAV1, SCAMP2, SCGB1A1, SCRIB, SDC2, SDF4, SDHA, SEC22B, SEC23B, SEC24C, SEC61A1, SEC61B, SEPTIN9, SERBP1, SERPINA1, SERPINA4, SERPINA6, SERPINA7, SERPINF2, SET, SF1, SF3A3, SF3B1, SF3B3, SF3B6, SFN, SFPQ, SGCA, SGK1, SH3BP4, SH3BP5L, SH3GL1, SH3GLB1, SHC1, SHMT2, SIK1, SIK2, SIK3, SIMC1, SIPA1, SIPA1L3, SIRT7, SKIC8, SKIL, SLAIN2, SLC25A1, SLC25A5, SLC27A2, SLC3A2, SLC5A3, SLC8A2, SLC9A1, SLK, SMAD4, SMAD9, SMAP2, SMARCA4, SMARCB1, SMC1A, SMC5, SMCHD1, SMTNL2, SNAP23, SNAPIN, SND1, SNRNP200, SNRNP40, SNRNP70, SNRPA, SNRPB, SNRPD1, SNRPD2, SNRPD3, SNRPE, SNRPF, SNRPN, SNU13, SNX15, SNX24, SORBS2, SOX2, SPARC, SPATA13, SPIRE2, SPR, SPRYD3, SPTAN1, SPTBN1, SQSTM1, SRC, SRGAP1, SRGAP2, SRI, SRM, SRP14, SRRM2, SRSF1, SRSF2, SRSF3, SRSF4, SRSF8, SRSF9, SSB, SSBP1, SSH1, SSX2IP, ST13, STAC, STAT5A, STAU1, STIP1, STK11, STK25, STK38, STMN1, STOM, STON2, STX4, STXBP3, SUB1, SUMO2, SUPT16H, SUPT5H, SUPT6H, SYK, SYMPK, SYN2, SYNCRIP, SYNPO, SYNPO2, TAB1, TAB2, TAC1, TAF15, TAFA4, TAGLN2, TARDBP, TARS1, TBC1D4, TBXA2R, TCERG1, TCP1, TEAD4, TERT, TESPA1, TF, TFAM, TFAP2C, TFCP2, TFEB, TFRC, TGFBI, TGFBR1, TGFBR2, TGIF2LY, TGM2, TH, THBS1, THY1, TIA1, TIAL1, TIMM13, TIMM50, TJP2, TK1, TKT, TLK2, TLN1, TMPRSS6, TNC, TNFAIP3, TNFAIP6, TNFRSF11B, TNK1, TNPO1, TNS1, TOMM34, TOP2A, TP53, TP53BP1, TP53BP2, TPD52, TPD52L1, TPH1, TPI1, TPM1, TPM3, TPR, TRA2B, TRAP1, TRIB3, TRIM21, TRIM28, TRIM32, TSC1, TSC2, TSFM, TSHR, TSR1, TTC9C, TTLL12, TTN, TUBA1A, TUBA1B, TUBA1C, TUBB, TUBB1, TUBB2A, TUBB3, TUBB4B, TUBB6, TUBG1, TUFM, TUT1, TXN, U2AF1, U2AF2, UBA1, UBAP2L, UBB, UBD, UBE2L3, UBE2M, UBE2N, UBE3A, UBQLN1, UCHL5, UCP2, UCP3, UNK, UPF1, USP15, USP39, USP42, USP8, VAMP8, VAPA, VARS1, VASP, VCAM1, VCL, VCP, VDAC2, VHL, VIM, VIRMA, VPS26A, VPS28, VPS35, VWF, WDR62, WDR77, WEE1, WNK1, WNK2, WNK4, WTAP, WWC1, WWC2, WWOX, WWTR1, XPO1, XPO5, XRCC5, XRCC6, YAP1, YARS1, YBX1, YES1, YTHDF2, YWHAB, YWHAE, YWHAG, YWHAH, YWHAQ, YWHAZ, ZC3H13, ZFP36L1, ZFYVE19, ZHX2, ZKSCAN4, ZNF397, ZNF839, ZW10, ZYX
